Paper: PMC5373512
Source: Rummagene, which extracts columns of genes from supplementary tables. Genes are given as human symbols even where the study used another organism, and not in the table's order.

Column: pone.0170422.s005.docx-0-Genes
Caption: formation of ligaments or tendons, including the set of candidate genes from previous publications (**S4 Table**)  List of 90 Candidate Genes.(DOCX)  Click here for additional data file
Genes (87): LAMA4 TNC PLOD1 NID1 ACAN MMP14 FNDC4 LUM PRELP MMP9 COL5A2 LAMC1 COL6A1 KERA MMP15 COMP MMP1 COL3A1 SOX9 VCAN LAMA2 COL6A3 LOXL1 EPYC FN1 COL14A1 BGN MMP25 COL4A5 LAMB3 MMP17 AGRN FBN2 MMP26 ITGA5 MMP2 LAMB2 PDIA6 FSD1 COL4A1 LAMC2 COL1A1 MMP3 MMP16 ELN MMP19 ITGA6 MMP10 MMP7 SERPINH1 COL6A2 COL4A3 PDIA5 FBN1 MMP13 COL4A2 COL5A1 COL11A1 COL11A2 PDIA2 ITGB1 PLOD3 LAMA1 LAMA5 COL18A1 ACTA2 ITGA2B LAMA3 LAMC3 PDIA4 FMOD COL4A4 PDIA3 COL2A1 COL1A2 DCN HSPG2 LAMB4 COL12A1 COL5A3 MMP8 COLGALT1 PLOD2 CTSB LAMB1 MMP12 PPIB

Column: pone.0170422.s004.docx-0-Achilles_tendon_injury_1
Caption: covariates in order to align our analysis with those that had been done previously (**S3 Table**)  Re-testing candidate genes for association with Achilles tendon injury or ACL rupture without using co-variates.(DOCX)  Click here for additional data file
Genes (14): COL5A1 COL3A1 BMP4 TNC TIMP2 MMP3 CASP8 MMP12 COL12A1 DCN ADAMTS14 ACAN FBN2 COL5A3

Column: pone.0170422.s007.xls-S6A_Table_txt-Unnamed_1
Caption: (Methods). For Achilles tendinopathy or rupture, none of the genes showed a significant association (**S6 Table**)  Gene-based analysis of 90 candidate genes for association with Achilles tendon injury or ACL rupture.(XLS)  Click here for additional data file
Genes (86): FMOD COL5A2 MMP25 LAMA4 MMP8 COL1A1 COLGALT1 PDIA6 ITGA2B PLOD2 FN1 DCN KERA LAMC3 PRELP MMP27 ITGA6 COL5A1 MMP1 TNC MMP20 PLOD3 MMP17 LAMC1 COL18A1 COL5A3 PDIA4 EPYC MMP10 LAMA1 COMP COL11A1 LAMC2 ACAN COL4A4 LAMA2 FBN1 CTSB HSPG2 COL3A1 LAMB1 LAMB3 VCAN LAMB2 LOXL1 COL6A2 PDIA2 MMP19 MMP16 ITGA5 AGRN FNDC4 COL1A2 ELN FBN2 FSD1 COL2A1 MMP12 ACTA2 COL12A1 COL11A2 COL4A3 PDIA3 LUM MMP7 LAMA3 COL6A3 MMP13 MMP3 COL4A1 MMP26 COL14A1 NID1 LAMA5 SOX9 MMP15 ITGB1 PDIA5 MMP14 MMP9 MMP2 SERPINH1 PPIB COL6A1 LAMB4 COL4A2
